Paper: PMC12134233
Gene lists read by software from the paper's tables and supplementary files (Rummagene). Names were converted to human gene symbols, whatever the organism studied; row order is not kept.

Column: 41522_2025_737_MOESM1_ESM.pdf-4-Symbol
Genes (6): ACTB CDH1 CLDN1 LGR5 OCLN PRSS50
